Paper: PMC9595087
Source: Rummagene, which extracts columns of genes from supplementary tables. Genes are given as human symbols even where the study used another organism, and not in the table's order.

Column: 41598_2022_22324_MOESM2_ESM.xlsx-uniprot2gene-Gene_name
Caption: proteins, thus obtaining the final dataset consisting of 84 unique kinases (UKs) (Supplementary Data **1**)  Supplementary Information 2
Genes (84): AURKB, ATM, CSF1R, AKT3, FLT1, PIK3CB, CDK2, MAP2K1, PDGFRB, PRKCB, MTOR, INSR, FGFR4, ARAF, PDGFRA, TEK, CDK4, FLT3, BRAF, PIM2, JAK3, TNK2, PDPK1, IGF1R, PRKCQ, MET, KDR, PLK1, CSNK2A2, MAPKAPK2, PIM1, CSNK2A1, BTK, PTK2, CLK1, NTRK3, TYK2, RET, FGFR3, EGFR, SYK, KIT, IKBKB, ITK, GRK2, AURKA, SRC, DYRK1A, TGFBR1, JAK2, MAPK1, GSK3B, ALK, MAPK14, RAF1, LIMK1, AKT2, MAPK8, GSK3A, YES1, CHEK1, MAPK10, PIK3CA, JAK1, IKBKE, AKT1, LCK, CDK1, MAPK9, ATR, IRAK4, TYRO3, AXL, ERBB2, CHEK2, NTRK1, LRRK2, CDK9, ABL1, PIK3CD, ROCK2, FGFR1, FGFR2, PIK3CG
